Paper: PMC12451476
Source: Rummagene, which extracts columns of genes from supplementary tables. Genes are given as human symbols even where the study used another organism, and not in the table's order.

Column: JEO2-12-e70417.nxml-Table_2-Marker
Genes (8): TNFSF11, TNFRSF11B, DNMT1, COL10A1, COMP, DNMT3A, CRP, ABAT

Column: JEO2-12-e70417.nxml-Table_3-Marker
Genes (10): COL1A1, ABAT, CCL3L1, ACAN, FANCC, FGF18, WNT16, MMP3, AKT1, CD34

Column: JEO2-12-e70417-s002.docx-4-Supplementary_Material_5_Biomarkers_for_the_diagnosis_of_FAI_compared_to_healthy_control
Genes (12): TNFSF11, DNMT1, COL10A1, TNFRSF11B, COMP, DNMT3A, DNMT3B, ABAT, IL1B, IL6, MMP13, CRP

Column: JEO2-12-e70417-s002.docx-5-Supplementary_Material_6_Biomarkers_of_disease_progression_group_compared_to_OA
Genes (25): FGF18, CXCL6, COL1A1, CXCL1, IL13, MRC1, CXCL3, CCL2, FANCC, CCL3, DNMT1, MMP13, ACAN, DNMT3B, ABAT, CCL3L1, MMP3, CXCL2, IL6, VEGFA, WNT16, CD34, AKT1, DNMT3A, COL10A1

Column: JEO2-12-e70417-s002.docx-7-Supplementary_material_8_Subgroups_of_Biomarkers_1
Genes (7): IL6, DNMT1, COMP, CRP, COL10A1, TNFRSF11B, DNMT3A

Column: JEO2-12-e70417-s002.docx-7-Unnamed_2
Genes (15): COL1A1, IL13, CXCL2, WNT16, CXCL6, MMP3, CCL3L1, AKT1, FGF18, CXCL3, ACAN, CD34, FANCC, CXCL1, TNFSF11
